Paper: PMC13619494
Source: Rummagene, which extracts columns of genes from supplementary tables. Genes are given as human symbols even where the study used another organism, and not in the table's order.

Column: v1.xml-Table_2-Mutant_gene_frequency
Genes (34): STK11, MET, ERBB4, ERBB2, KRAS, NOTCH1, PDGFRA, RET, PIK3CA, KDR, FGFR3, GNA11, FGFR1, EGFR, VHL, IDH1, KIT, GNAQ, HRAS, FBXO7, EZH2, PTEN, CDKN2A, SMAD4, BRAF, FLT3, NRAS, TP53, FGFR2, RB1, ALK, AKT1, ABL1, APC

Column: Table1.xlsx-Sheet1-gene_symbol
Genes (19): FLT3, PDGFRA, CDH1, ERBB2, ATM, EGFR, TP53, FGFR2, KIT, FGFR3, FBXW7, STK11, SMO, NRAS, RB1, NOTCH1, PIK3CA, RET, HRAS

Column: Table2.xlsx-Sheet1-gene_symbol
Genes (38): ERBB4, VHL, EGFR, SMARCB1, RET, FGFR1, TP53, SMAD4, ERBB2, MET, PTEN, KIT, ABL1, STK11, ALK, NOTCH1, FGFR2, APC, ATM, SMO, FLT3, AKT1, KRAS, FBXW7, FGFR3, PDGFRA, CTNNB1, KDR, PTPN11, CDH1, CSF1R, CDKN2A, RB1, GNAS, HRAS, MPL, PIK3CA, JAK3

Column: Table3.xlsx-Sheet1-gene_symbol
Genes (40): FGFR3, KIT, CDH1, ERBB4, NOTCH1, KRAS, JAK3, RB1, HNF1A, ALK, STK11, GNAS, KDR, AKT1, MPL, FGFR1, ATM, FBXW7, ERBB2, ABL1, APC, FLT3, SMARCB1, GNA11, MET, EGFR, VHL, TP53, PTPN11, IDH1, RET, NRAS, FGFR2, PTEN, SMO, SMAD4, PIK3CA, CSF1R, PDGFRA, CDKN2A

Column: Table4.xlsx-Sheet1-gene_symbol
Genes (34): ATM, HRAS, CDKN2A, FLT3, FBXW7, AKT1, JAK3, MET, RB1, STK11, ABL1, NRAS, CDH1, TP53, ERBB4, PIK3CA, KDR, SMAD4, PTEN, FGFR3, SMO, CSF1R, SRC, PDGFRA, RET, FGFR2, SMARCB1, VHL, MLH1, IDH1, EGFR, APC, KIT, HNF1A

Column: Table5.xlsx-Sheet1-gene_symbol
Genes (21): APC, HRAS, FGFR3, RB1, ATM, STK11, KRAS, PDGFRA, MET, FGFR2, ABL1, CDKN2A, RET, FGFR1, AKT1, SMO, ERBB4, PIK3CA, FLT3, KDR, TP53

Column: Table6.xlsx-Sheet1-gene_symbol
Genes (35): PDGFRA, SMAD4, FGFR1, KRAS, FLT3, SMARCB1, ALK, CDH1, RET, ABL1, STK11, GNAS, AKT1, RB1, FBXW7, PTPN11, GNA11, ATM, NOTCH1, KIT, SRC, TP53, CDKN2A, PTEN, HRAS, PIK3CA, SMO, MLH1, FGFR3, APC, ERBB2, ERBB4, VHL, EGFR, BRAF

Column: Table7.xlsx-Sheet1-gene_symbol
Genes (36): SMARCB1, FGFR2, MLH1, CSF1R, PDGFRA, KIT, CTNNB1, SMAD4, RET, HRAS, GNAQ, CDKN2A, KDR, FBXW7, APC, CDH1, ABL1, IDH1, ERBB4, RB1, ERBB2, SMO, PTEN, BRAF, PTPN11, MET, ATM, AKT1, FGFR3, VHL, TP53, KRAS, ALK, FLT3, EGFR, STK11

Column: Table8.xlsx-Sheet1-gene_symbol
Genes (34): FGFR3, KDR, HRAS, MET, FGFR1, ABL1, ERBB2, KRAS, FGFR2, SMARCB1, PDGFRA, CDH1, SRC, GNA11, RET, EGFR, TP53, NRAS, ERBB4, NOTCH1, PTEN, KIT, SMO, STK11, PIK3CA, RB1, ATM, FBXW7, MLH1, VHL, FLT3, APC, IDH1, SMAD4

Column: Table9.xlsx-Sheet1-gene_symbol
Genes (23): FGFR3, CDH1, FLT3, TP53, RB1, PDGFRA, KIT, ABL1, MET, PTEN, FBXW7, EGFR, SRC, APC, HRAS, ERBB4, IDH1, ATM, JAK3, KDR, PIK3CA, NRAS, GNA11

Column: Table10.xlsx-Sheet1-gene_symbol
Genes (6): AKT1, FGFR3, PIK3CA, SMAD4, VHL, HRAS

Column: Table11.xlsx-Sheet1-gene_symbol
Genes (39): GNAS, GNA11, AKT1, EGFR, NRAS, FGFR2, APC, SMO, FBXW7, EZH2, STK11, FGFR3, FGFR1, MPL, ERBB2, SMARCB1, CDH1, FLT3, PDGFRA, RB1, PTPN11, SMAD4, HNF1A, TP53, KIT, ABL1, MET, CSF1R, HRAS, VHL, ATM, RET, KDR, PTEN, KRAS, ERBB4, JAK3, PIK3CA, SRC
